Paper: PMC3191234
Gene lists read by software from the paper's tables and supplementary files (Rummagene). Names were converted to human gene symbols, whatever the organism studied; row order is not kept.

Column: v1.xml-Table_1-HumanGene
Genes (50): GNGT2 PYGB HOXD8 ASCC2 MNS1 EEFSEC ACAT2 GTF2I PPP4R3B FOCAD TNR SLC24A3 NF2 SLC25A4 NEK3 ZNF280D SLC10A1 GRIA1 KIF21A SLC22A1 MAS1 KIF16B CYB561D2 HOXD3 NPRL2 HAPSTR1 CARHSP1 PMM2 USP19 PNPT1 CPEB4 HYAL2 PDK4 ZMYND10 CCDC117 TMEM186 CFAP97 CRIM1 FLRT3 EVX2 RCC1L ATL2 PDLIM3 RASSF1 ACSL1 STK31 LNPK PPARGC1A MTMR3 HOXD1

Column: v1.xml-Table_2-Human_Gene
Genes (24): MNS1 PNPT1 PPP4R3B NPRL2 SLC10A1 ACSL1 CRIM1 ZMYND10 ATL2 RCC1L TNR GTF2I PPARGC1A STK31 HYAL2 NF2 ZNF280D CCDC117 CYB561D2 RASSF1 CPEB4 KIF21A SLC25A4 CFAP97

Column: v1.xml-Table_3-Genes_in_Region
Genes (6): KIF21A SLC10A1 NF2 PPARGC1A TNR CPEB4
